Gene lists read by software from the paper's tables and supplementary files (Rummagene). Names were converted to human gene symbols, whatever the organism studied; row order is not kept.

Genes (5): PTEN, PTPN1, PTPN2, PTPN6, PTPRB
Column: main.nxml--Protein_tyrosine_phosphatase
Caption: the only protein tyrosine phosphatase inhibited by zinc ions. Other PTPs are also inhibited (**Table 3**)  Zinc(II) inhibition of human protein tyrosine phosphatasesPTP1BSHP-1SHP-2LAR (PTPRF)TC-PTPPTPRBPTEN

Paper: PMC5115158
